Source: Rummagene, which extracts columns of genes from supplementary tables. Genes are given as human symbols even where the study used another organism, and not in the table's order.

Genes (5): DIO3 UBA7 MAB21L3 DIO2 ACKR2
Column: fphys-09-00552.nxml--Unnamed_0
Caption: Table **2**  Design of the gradual acclimation program for the long-term toxicity testAcclimation time (days)D1D2D3D4D5D6D7D8

Paper: PMC5968426
